Source: Rummagene, which extracts columns of genes from supplementary tables. Genes are given as human symbols even where the study used another organism, and not in the table's order.

Genes (767): ABAT, ABCA1, ABCB1, ABCD1, ABHD3, ABTB1, ACADM, ACAP1, ACP5, ACTG1, ACTN4, ACTR3, ADA2, ADAM12, ADAM28, ADAM8, ADAMTS12, ADAMTS3, ADCY9, ADGRE1, ADGRE3, ADRM1, AHCYL1, AHCYL2, AHNAK, AHSA1, AICDA, AIF1, AIM2, AKNA, AKR7A3, AKT3, ALCAM, ALDH1A2, ALDH3A2, ALDH9A1, ALOX15, AMPD2, AMT, ANK1, ANKRD22, ANXA5, APOBEC3A, APOL3, AQP3, AQP9, ARHGAP10, ARHGAP15, ARHGAP25, ARL1, ASB2, ASGR1, ASGR2, ATIC, ATM, ATP10D, ATP5F1A, ATP5F1B, ATP5MG, ATP6V1A, ATP6V1B2, AXL, B3GALNT1, B3GALT2, B3GAT1, BACH2, BASP1, BBS12, BCL11B, BCL2, BCL2L1, BCL6, BIRC3, BIRC5, BLK, BMI1, BRIP1, BST1, BST2, BTN2A2, BTN3A2, BTNL8, BZW2, C1GALT1C1, C1QB, C1QC, C1orf162, C1orf54, C2CD4A, C2CD4B, C3AR1, C5AR2, C5orf15, CA2, CALD1, CAMTA1, CAPG, CAPZA1, CARD8, CASP3, CASP5, CASQ1, CAVIN2, CBX6, CCDC88A, CCL1, CCL13, CCL14, CCL18, CCL20, CCL21, CCL23, CCL26, CCL3L1, CCL3L3, CCL4, CCL5, CCNA1, CCNA2, CCNB1, CCR2, CCR5, CCR7, CCR9, CCT6B, CD101, CD109, CD14, CD151, CD160, CD180, CD19, CD1D, CD2, CD200, CD207, CD209, CD22, CD27, CD300E, CD300LB, CD300LF, CD302, CD33, CD36, CD37, CD38, CD3D, CD3E, CD3G, CD4, CD40, CD47, CD48, CD52, CD53, CD55, CD59, CD6, CD63, CD68, CD69, CD7, CD70, CD72, CD79B, CD83, CD84, CD86, CD8A, CD96, CDA, CDC25C, CDC5L, CDC7, CDH2, CDH3, CDHR1, CDK5, CDK5R1, CDKN3, CEACAM3, CEACAM8, CEBPA, CENPF, CETN3, CFHR3, CFL1, CFLAR, CFP, CHRM3, CHST12, CHST15, CLCN5, CLEC10A, CLEC17A, CLEC1A, CLEC4A, CLEC4C, CLEC5A, CLEC7A, CLEC9A, CLIC2, CLIC3, CLTB, CMA1, CMKLR1, CNPY3, CNPY4, CNR1, CNR2, COL23A1, COL4A1, COL4A4, COL5A3, COX7A2L, CPA3, CPM, CR2, CREB1, CREB3L4, CREB5, CRTAM, CRTC2, CRTC3, CRYBB1, CSE1L, CSF1, CSF1R, CSF2, CSF2RA, CSF3R, CSNK2A2, CSRP2, CSTA, CSTB, CTBS, CTPS1, CTSD, CTSG, CTSS, CTSZ, CXCL1, CXCR1, CXCR2, CXCR4, CXCR6, CYBB, CYLD, CYP27A1, CYP27B1, CYRIA, CYTH1, DAB1, DAB2, DACH1, DAPK1, DAPK2, DAPP1, DARS1, DAXX, DAZAP2, DBNL, DCAF12, DDX17, DDX55, DEPDC5, DGKH, DHFR, DLC1, DLEU7, DLL4, DNAJC12, DOC2B, DOCK9, DPP4, DPYD, DRC2, DUSP14, DUSP2, DUSP6, DYNLL1, DYRK2, EGR3, EIF1, EIF3M, EIF4A1, ELMO2, ELMOD3, EMP1, EMP3, ENC1, ENG, ENPP1, ENTPD5, ERBB3, ESCO2, ETS1, EVI5, EXO1, EXOC6, EXOSC9, EZH2, F11R, F12, F13A1, FABP1, FABP5, FADD, FASLG, FBXO30, FCAR, FCER1A, FCER1G, FCGR1A, FCGR2A, FCGR2B, FCGR2C, FCGR3A, FCGR3B, FCN1, FCRL1, FCRL2, FCRL3, FCRL4, FCRL5, FCRL6, FCRLA, FERMT3, FES, FFAR2, FGF18, FGF2, FGF7, FKBP4, FLT3LG, FN1, FOSB, FOSL1, FOXP3, FPR1, FPR2, FRAT2, FRMD4A, FST, FSTL1, FTL, FUCA1, FURIN, FUT4, FUT5, FYN, FZD2, FZR1, GAB3, GABARAP, GASK1B, GATA2, GATA3, GATM, GBP3, GDE1, GEMIN6, GFPT2, GIPR, GLIPR1, GLS2, GLUD1, GM2A, GMPR, GNAI1, GNG7, GNLY, GPR137B, GPR18, GPR183, GPR25, GPR27, GPR65, GPRC5C, GPSM3, GPT2, GPX1, GRB2, GREM2, GRIN1, GSS, GSTA4, GUSB, GZMA, GZMH, GZMK, GZMM, HAL, HAPLN3, HAVCR1, HDAC9, HDC, HDGFL2, HELLS, HEY1, HIGD1A, HIVEP2, HK3, HLA-DMB, HLA-DOB, HLA-DPA1, HLA-DPB1, HLA-DQA1, HLA-DQA2, HLA-E, HNMT, HOXA1, HRH1, HS2ST1, HS3ST1, HSD11B1, HSPA4, HSPA6, HSPB6, HTR2B, HUNK, HVCN1, IARS1, ICAM2, ICAM3, IDH3A, IFI16, IFITM2, IFT80, IGF1, IGF2, IGFBP5, IGSF6, IKZF1, IL10RB, IL12A, IL17A, IL17C, IL17F, IL17RA, IL17RC, IL17RE, IL18BP, IL1RN, IL21R, IL23A, IL26, IL2RB, IL32, IL34, IL3RA, IL4R, IL5RA, ILDR1, INKA2, INPP5F, IRAG2, IRF1, ISM2, ITGA2B, ITGA4, ITGA9, ITGAL, ITGAM, ITGB1, ITGB2, ITGB4, ITIH2, ITK, IVNS1ABP, KANK2, KDM4C, KIF11, KIR2DL1, KIR2DL2, KIR2DL3, KIR2DS1, KIR2DS2, KIR2DS4, KIR2DS5, KIR3DL1, KIR3DL2, KIRREL3, KLF5, KLHL21, KLHL7, KLRC1, KLRF1, KLRG1, KNTC1, KRT23, KRT80, KRT86, L1CAM, LAIR2, LAMC1, LAMP2, LAMP3, LCK, LCORL, LDB3, LGALS1, LGMN, LILRA5, LILRB5, LIME1, LIPA, LMNB1, LONRF3, LRP1, LRRC32, LRRC42, LSP1, LST1, LTC4S, LTK, MAGED1, MAK, MAN1B1, MAPK7, MARCKSL1, MARCO, MBP, MC5R, MDH1, METRNL, METTL21A, MFAP3L, MGAM, MICA, MICAL3, MICB, MINPP1, MLST8, MMD, MMP12, MMP15, MMP25, MNDA, MOCOS, MPL, MPZL1, MRC1, MS4A1, MS4A2, MS4A6A, MSRB1, MYC, MYL6B, NAA16, NCAM1, NCF1, NCOA4, NCR1, NCR2, NDUFB9, NEFL, NFATC2IP, NFKBIA, NIBAN3, NKG7, NME8, NOL11, NOS2, NOTCH3, NPL, NR4A3, NRP1, NRP2, NTRK1, NUCB2, NUF2, OFD1, OGT, OSBPL1A, P2RX5, P2RY10, P2RY14, PARVG, PDCD1, PDCD1LG2, PDCD6, PDE4B, PDE6C, PDGFRL, PDIA4, PDPN, PELO, PGGHG, PHLDA1, PHRF1, PIK3IP1, PILRA, PKD2L2, PKM, PLA2G4A, PLAU, PLEK, PNOC, PNPLA6, PORCN, PQBP1, PRC1, PRDX1, PROK2, PRSS23, PSAP, PSAT1, PSMC4, PTGDR2, PTGER2, PTGES2, PTGIR, PTGS1, PTGS2, PTRH2, RAB1A, RAB27B, RAB38, RAE1, RAET1E, RALB, RARA, RBMS3, RCSD1, RDX, REPS1, RETNLB, RETREG1, RGS1, RGS16, RHOA, RNASE2, RNASE3, RNF125, RNF128, RNF141, RPL37A, RPS24, RPS7, RPS9, RRAGD, RRP12, RTKN2, RUBCN, RUNX2, RYR1, S100A12, S100A4, S100A8, S100A9, SAMSN1, SAV1, SCG2, SDCBP, SEC14L1, SELE, SELL, SELP, SERTAD2, SETD7, SFXN3, SH2D6, SH3KBP1, SIGLEC1, SIGLEC10, SIGLEC14, SIGLEC5, SIGLEC6, SIGLEC7, SIGLEC8, SIGLEC9, SIK1, SIRPA, SIRPG, SIT1, SKAP1, SLA, SLAMF9, SLC15A3, SLC18A2, SLC25A37, SLC35B3, SLC6A4, SLC7A7, SMAD4, SMCO4, SNURF, SORL1, SOX5, SP100, SPCS3, SPIB, SPP1, SRA1, ST3GAL6, ST8SIA4, STAB1, STAC, STAP1, STAT5A, STAT5B, STEAP4, STX4, SYNM, TACSTD2, TAGAP, TAL1, TBX21, TCL1A, TEX264, TFEC, THBD, THUMPD2, TIGIT, TIMM13, TIPIN, TLR8, TLR9, TMBIM6, TMED2, TMPRSS3, TNFAIP2, TNFRSF10C, TNFRSF11A, TNFRSF17, TNFRSF1A, TNFRSF6B, TNFSF14, TNIP2, TOGARAM2, TOX4, TPK1, TRADD, TRAF1, TRAF3IP2, TRAT1, TREM1, TREM2, TREML1, TREML4, TRIB2, TSLP, TXNIP, TYRO3, UBA52, UBASH3A, UBD, ULBP1, UPK3A, UPP1, UQCRB, USP9Y, VCAM1, VIM, VNN1, VNN2, WIPF1, WNT5B, XPO6, XRCC6, YBX2, ZAP70, ZCCHC2, ZCRB1, ZEB2
Column: 41598_2023_44884_MOESM3_ESM.xlsx-Sheet1-Supplementary_Table_3_The_gene_sets_for_marking_28_immune_cell_types
Caption: expression matrix and a validated cell metagenes signature of 28 immune cell types (Table **S3**)  Supplementary Table 3

Paper: PMC10579333
